Gene lists read by software from the paper's tables and supplementary files (Rummagene). Names were converted to human gene symbols, whatever the organism studied; row order is not kept.

Genes (915): A4GNT AADAT ABAT ABHD17B ABL2 ACCS ACP5 ACSM4 ACTR10 ADA2 ADAD2 ADAM19 ADAMTS13 ADCY5 ADGRF3 ADORA2A AFF1 AGAP3 AGT AICDA AK2 AKAP10 AKAP12 AKAP8 AKAP8L AKIP1 ANAPC15 ANK3 ANKFN1 ANKH ANKMY2 ANKRD23 ANKRD6 ANXA4 ANXA8 AOC2 AP1S3 AP2A2 AP4B1 APOL4 APP AREG ARF3 ARHGAP12 ARHGAP17 ARHGAP6 ARHGEF33 ARL14EPL ARPC4 ART5 ASB10 ASMT ASPRV1 ASTN2 ATL2 ATN1 ATOX1 ATP5F1C AXIN1 B3GALNT1 B3GLCT BAMBI BANP BBIP1 BCAP31 BCDIN3D BEND4 BET1 BHMT2 BID BIN1 BIN3 BIRC6 BORCS7 BPIFA3 BRCA1 BRD3 BRD7 BRD9 BRF1 BSG BTG3 C10orf95 C11orf52 C18orf54 C19orf67 C1QTNF1 C1orf141 C21orf58 C3 C6 C7orf33 CACNA1B CACNB4 CADM3 CALHM1 CALML6 CAMK1 CAMKK1 CAMP CAPN1 CAPN3 CAST CAV1 CBLL2 CBR1 CCDC141 CCDC180 CCDC191 CCDC38 CCDC40 CCDC68 CCNG2 CCNY CD177 CD274 CD28 CD2AP CD36 CD5 CDC25C CDC42BPB CDC45 CDK14 CDK5RAP2 CDK8 CDKN1A CDKN3 CEBPG CELF4 CELSR3 CEMP1 CENPL CEP19 CEP72 CERS5 CFAP221 CFAP65 CFAP91 CGB8 CHADL CHRNA7 CIB3 CIBAR2 CLCF1 CLIC1 CLN3 CNPPD1 COL11A1 COL26A1 COL4A3 COLEC11 COPS3 COQ7 COQ8B CORIN COX16 COX5A CPNE3 CPT1A CPT1B CPVL CRABP2 CRB2 CREB3L2 CREM CRY1 CSAD CSDC2 CSF1R CSMD2 CSNK1G1 CSPG5 CST9L CSTPP1 CTH CTNNA2 CTSW CUL2 CUL4A CUL9 CXCL1 CXCR1 CXCR4 CXCR5 CYB5R5 CYP2B6 CYP4F12 CYRIB DAPK2 DCAF16 DCLK3 DCTN4 DEFA1B DEFA4 DGKZ DGLUCY DHRS1 DHRSX DHX35 DKKL1 DLD DLG1 DLGAP4 DLK1 DMRTC2 DNAJA4 DNAJB14 DNAJC19 DNAJC21 DNASE2B DPAGT1 DPEP3 DRAM2 DRC2 DSCC1 DUSP23 DUSP3 DYNLL2 E4F1 EEIG1 EFCAB11 EGLN2 EIF2S3 EIF4A1 EIF4E1B EIF4G1 EIF4G2 ELANE ELMO1 ELP2 EMC2 EMC8 EMC9 EME1 ENAH ENTPD1 ENY2 EPB41 EPCAM EPHA10 EPHA6 EPHA7 ERMP1 ETFB ETV7 EXOC3L1 EXOSC7 EXOSC9 EXPH5 EXTL1 EYA1 F2R FAAH2 FAIM FAM107A FAM107B FAM110A FAM120AOS FAM162B FAM229A FBN2 FBN3 FBXL13 FBXO9 FBXW12 FBXW4 FBXW5 FCF1 FCSK FDPS FER1L5 FES FGD3 FGF8 FGFR2 FHAD1 FIMP1 FKBP11 FLT3LG FMOD FNDC3A FOXD4L3 FOXO4 FOXS1 FRG2C FRMD5 FUNDC1 FXYD2 FXYD7 FYN FZD7 GABBR2 GABRQ GADD45GIP1 GAGE1 GAGE2A GARIN1A GASK1B GATA2 GATA4 GATB GCN1 GCNT7 GDF15 GDF9 GEN1 GFOD1 GGT1 GHR GHRHR GLIPR2 GLT1D1 GLYAT GMCL1 GMPPB GOLPH3 GPM6A GPR153 GPR161 GRB2 GRID2 GRM5 GRN GRWD1 GSTP1 GSTT2B GTF2A1 GUCD1 GUK1 GYPA H2AC13 H3C10 H3C6 H4C6 HACL2 HASPIN HAUS1 HCK HDGFL2 HEMK2 HIF1A HIPK3 HLA-DOA HMCES HMGN2 HPSE HRAS HS1BP3 HSD11B1L HSPA14 HSPA4L HSPE1 HTR1F HYOU1 ICE2 ICOSLG IFI16 IFI44L IFT74 IGFBP3 IGSF11 IKZF1 IL24 IL2RA IMMP1L IMPACT IMPDH1 IQCJ-SCHIP1 IREB2 IRX4 ISM2 ISYNA1 ITK ITPRIPL1 JADE3 JCAD KAT2A KCNA2 KCNB1 KCNT1 KCTD14 KIF18B KIF5B KIFC3 KLC4 KLHL10 KMT2D KNTC1 KRTAP19-1 KRTAP24-1 KYAT3 L1CAM L3HYPDH LAMTOR1 LAMTOR5 LANCL1 LAS1L LAT LATS1 LATS2 LCE3C LDLRAD3 LEKR1 LIMA1 LIN9 LINGO3 LMNA LRCOL1 LRRC23 LRRC36 LRRC56 LRRD1 LRRN1 LSMEM2 LSP1 LTA LUC7L2 LURAP1 LY6E LY96 LYSMD3 LZTS1 MADD MAMLD1 MANEAL MAP3K9 MAPK9 MAPKAPK3 MAPRE2 MARVELD3 MAST3 MAT1A MCTS1 MDFIC MDK MEAK7 MECOM MEDAG MEST MFAP5 MGST3 MIF4GD MLF2 MMD2 MMP13 MPP2 MPZL1 MRGBP MROH2B MROH5 MRPL17 MRPL41 MRPL55 MRS2 MS4A13 MTCL2 MUC5B MUCL1 MYADM MYBL2 MYCL MYL12B MYLK NAA10 NADK NANOG NANOS1 NANS NCKAP1L NCLN NCOR2 NDC1 NDST1 NDUFA13 NDUFB11 NDUFS3 NEBL NECAB2 NEFH NFE2L2 NFKB2 NHLH2 NIPA1 NKAIN2 NKRF NLRP14 NME9 NMRK1 NMU NNT NOC3L NOD1 NOS1 NPAS1 NPBWR1 NPRL2 NPTN NPVF NRBP2 NRN1 NUDCD2 NUDT1 NUGGC NXNL1 NXPE3 NXPE4 NXPH2 OAT OBP2A ODAD2 OLAH OLFML3 ONECUT2 OR10A6 OR52I2 OR52L1 OR7G2 OR8J1 OTUD5 P2RX1 P4HA2 PAFAH2 PALLD PALM PAPOLA PCDH8 PCDHA2 PCDHGB7 PCP2 PCSK5 PCYT1A PCYT1B PDCL PDE11A PDE1C PDE4D PDE5A PDGFD PDIA6 PDP1 PDZRN4 PELI1 PFDN6 PGAP2 PHC1 PHC3 PHKA2 PHLPP1 PIEZO1 PIK3R5 PIP5K1C PKMYT1 PKNOX1 PLAGL1 PLD2 PLEKHF2 PLGLB1 PLP1 PLRG1 PLSCR1 PLTP PM20D2 PNLIPRP3 PNOC POF1B POFUT2 POLR1H POLRMT POMC POMGNT1 PON2 PPDPFL PPIAL4D PPID PPIL4 PPP1R12B PPP1R27 PPP1R3D PPP2R5C PPP4C PRAMEF4 PREPL PRKAA1 PRKAR2B PRKCQ PRKCSH PRKCZ PRKD3 PRKG2 PROM1 PRORP PRPSAP2 PRR12 PRRT1 PSENEN PSG9 PSMA5 PSMA6 PSMA8 PSMD5 PSMG3 PTGFRN PTGIS PTP4A2 PTPA PTPN20 PTPN5 PURG PUS1 PUS7L QPRT RAB1B RAB25 RAB27B RAB2B RAB34 RAB3IP RAB9B RAD17 RASA4B RBFA RCC1L REC8 RGL2 RIGI RNASE1 RNASE2 RND3 RNF128 RNF135 RNF139 RNF182 RNF183 RNF41 RNPS1 ROBO1 RP1 RPAIN RPAP1 RPL15 RPL17 RPL28 RPL34 RPRML RPS2 RPS6KA6 RRM2 RRP15 RSPH3 RTN2 RTRAF RYK S100A4 S1PR3 SALL2 SCD5 SCGN SCN11A SCN9A SDC1 SDF4 SDK2 SEC23B SELENON SELENOW SEMA3B SENP1 SEPTIN10 SEPTIN6 SERBP1 SERINC2 SERINC4 SERPINF2 SERPING1 SET SETD3 SFT2D2 SFTPA1 SGCD SGO1 SGSH SH2D3A SH2D3C SH2D4A SH3GL1 SH3KBP1 SHC3 SHISA5 SHMT1 SHOC1 SHOX SIAH1 SKP2 SLC1A6 SLC22A2 SLC22A7 SLC24A4 SLC25A11 SLC25A24 SLC25A42 SLC25A5 SLC26A1 SLC26A4 SLC32A1 SLC34A2 SLC35A3 SLC38A7 SLC39A1 SLC39A3 SLC39A5 SLC50A1 SLC6A5 SLC7A7 SLC8A1 SLCO2B1 SLITRK5 SMAP2 SMARCA5 SMC1B SMC2 SMC3 SMIM22 SMIM8 SMYD3 SNRNP35 SNX33 SORBS2 SORD SOSTDC1 SP140 SPACA5B SPAM1 SPANXN3 SPATA13 SPATA17 SPATA2 SPATA31D1 SPATA31E1 SPHK1 SPHK2 SPINT3 SPMIP2 SPON1 SPRY1 SRD5A2 SRF SSH1 SSH2 ST3GAL4 STEAP2 STEEP1 STK24 STK25 STK3 STMN1 STRA6 STX18 SULF1 SVIL SYBU SYDE1 SYNC SYNCRIP SYNPR SYPL1 SYT12 SYTL2 TAF12 TAF1L TAFA3 TAGAP TAMM41 TANGO2 TAP2 TARBP2 TAS2R20 TBC1D1 TBC1D14 TBCK TBX21 TBX22 TCEAL1 TCEAL7 TCERG1 TCF12 TCF25 TDRD1 TDRD5 TEAD2 TET1 TFAP2A TFAP2B TGIF2 THAP12 THBD THG1L THOC5 THRA TIFA TIGD4 TIGIT TIPE1 TJAP1 TK1 TLE3 TLN1 TLX2 TMBIM6 TMEM106C TMEM120B TMEM139 TMEM14A TMEM150C TMEM156 TMEM161A TMEM178A TMEM184B TMEM200B TMEM236 TMEM245 TMEM248 TMEM258 TMEM41B TMEM51 TMEM54 TMOD4 TMSB15A TMUB1 TNFRSF10A TNIP1 TOX2 TPD52L2 TPM4 TPRN TRAF5 TRAK1 TRIM25 TRIM34 TRIM46 TRIM7 TRMT2B TRMT44 TRPV1 TRPV4 TSPAN5 TTC34 TTC39C TTLL7 TUBA3E TXNRD3 TYW3 UBASH3B UBE2D3 UBE2G1 UBE3D ULK1 UNC119 UPK3A UQCRHL USH1C USO1 USP1 USP17L2 USP17L25 USP25 USP32 USP5 UTY VAMP3 VN1R2 VN1R5 VPS28 VWA3A WDR35 WDR73 WFDC2 WNT7A WWTR1 YBX2 YPEL1 YTHDF3 YY1AP1 ZDHHC12 ZDHHC24 ZFHX3 ZFP14 ZFYVE28 ZNF213 ZNF366 ZNF385C ZNF408 ZNF423 ZNF480 ZNF497 ZNF513 ZNF518A ZNF521 ZNF552 ZNF585A ZNF621 ZNF649 ZNF662 ZNF667 ZNF792 ZNF830 ZNF850 ZNF852 ZNFX1 ZSCAN10 ZSCAN30 ZSWIM2 ZSWIM9 ZWINT ZXDC
Column: jci-135-191040-s033.xlsx-crispra_screen_results-Supplementary_Table_1_crispra_screen_results

Genes (555): AACS AAK1 ABCG1 ACOX2 ACTR3C ADA2 ADAM10 ADAMTS13 ADCY5 ADGRF1 AFG2A AGAP3 AGL AIFM3 AIPL1 AK2 AK9 AKAP8 ALDH1L1 AMFR AMY1B ANKH ANKMY2 ANKS1B ANXA3 AP4B1 APCDD1L ARF6 ARHGAP20 ARHGEF25 ARL14EPL ARPP21 ARSF ASMT ASTN2 ATL1 ATP5F1C ATP5MK ATP6V1H AURKC B4GALT7 BACH1 BAP1 BBIP1 BBS5 BCAP31 BDH1 BMS1 BOLA2 BOLL BPIFA1 BRD3 BRD9 BSCL2 BSPRY C19orf67 C1QL4 C4BPA C4orf33 C6 CA10 CACNB4 CAMKK1 CAMP CAPN1 CAPN3 CARMIL2 CATSPER2 CATSPERQ CAVIN4 CBY2 CCDC121 CCDC28A CCDC77 CCNG2 CCNQ CCR2 CD177 CD22 CDC14A CDC45 CDCA3 CDK2AP2 CDKN3 CELA3A CENPL CEP131 CEP19 CHERP CHRNG CLEC18A CLEC3B CLIC5 CLN3 CMKLR2 CMTM7 CNIH3 COL2A1 COL4A2 COLEC11 COPA COQ10B CPNE3 CRABP2 CRB2 CSAD CSF1R CSMD2 CSMD3 CST1 CTNNA2 CUL2 CUL9 CXADR CXCL1 CXCL12 CXCR1 CYP2B6 CYP4F12 DAAM1 DBNDD2 DCAF11 DCAF16 DCTN4 DEUP1 DGKI DHRSX DHX35 DIABLO DIO1 DIPK1A DLK1 DNAH2 DNAJC19 DNASE1L3 DOK3 DRAM2 DTD1 DTX3L DUS1L DUSP23 ECHDC2 EIF4E1B EIF4ENIF1 EIF4G2 EN1 ENTPD3 EPB41L1 EPB41L3 ERICH2 ERRFI1 ESD ETV7 EXOSC7 EXPH5 FAIM FAM110D FAM120AOS FAM131A FAM162B FAM25A FBN3 FBXL14 FBXO2 FBXO30 FBXO31 FBXW4 FCER2 FCF1 FCGR3A FCHSD2 FCRL4 FDXACB1 FGF3 FGFR2 FOLR1 FOXS1 FXYD2 GABBR2 GABRQ GAGE2A GATA4 GDF9 GFI1 GGCT GGT1 GHR GINS2 GJB3 GLT8D1 GNPTAB GOLGA8N GPATCH2L GPHRB GPR153 GPR20 GPR62 GPSM1 GRAPL GRK2 GRK7 GRN GRWD1 GUK1 GYPB HASPIN HAUS1 HCRT HEMK2 HERPUD1 HEXB HGS HHLA2 HIVEP2 HMCES HNRNPK HOMER2 HOXB8 HRH1 HSD11B1L HSPE1 HUS1 HUS1B IFIT3 IFT80 IGFBP5 IKZF1 IL13RA2 IL20RA IL37 IMPACT IRAG1 IRF5 ITIH1 ITPRIPL1 KCNAB2 KCNC4 KCNE1 KCNMA1 KIF13A KIF2C KLHDC7A KLRC2 KLRF1 KNL1 KRI1 KRT17 KRTAP21-2 LANCL1 LARP7 LATS2 LDB1 LDLRAD3 LEKR1 LENG9 LGALS4 LHX6 LMNB1 LRRC30 LSG1 LSMEM2 LY6G6F LY96 LYPD3 LYZ LZTS1 MACROH2A1 MADD MAP2K7 MAT1A MB MBD5 MCHR2 MCM10 MED11 MEIS2 MFSD2B MIER3 MINPP1 MMADHC MMP10 MMP13 MPP2 MRFAP1 MRGBP MROH2B MROH5 MRPS22 MSH4 MTA1 MTCL2 MTMR11 MTMR6 MXRA8 MYL12B NBPF15 NCK1 NDUFA1 NDUFB11 NEDD9 NEFH NFATC4 NFKB2 NHERF1 NIPAL1 NKAIN2 NKX1-1 NNT NOD1 NOL7 NPY5R NT5C1B NYX OBP2A OLFML3 OR10Q1 OR10S1 OR4A15 OR5I1 OR9G4 OSBPL11 P2RX1 P4HA2 PABIR2 PAFAH2 PARP15 PBX3 PCDH1 PCDHGB7 PCED1A PCYT1A PCYT1B PEX16 PFKFB3 PHC1 PHC3 PHF11 PI4KA PIANP PIGU PINK1 PIP5KL1 PIWIL3 PLAGL1 PLGLB1 PLP1 PLSCR4 PLTP POLR2D POLR3H POLRMT PON2 PORCN POU4F3 PPA1 PPFIA2 PPP1R12B PPP1R8 PPP2R2A PPP2R5C PPP4C PRAMEF4 PREPL PRH2 PRICKLE3 PRKAR1B PRKCQ PRKCZ PRPSAP2 PRR19 PSENEN PSMA5 PSMD12 PSMD5 PTGIS PTH2R PTN PTPA PTPN20 PTPN5 PTPRS PUS7L PUSL1 PYHIN1 RAB28 RAB2B RAB34 RAB37 RAB3C RAB3IP RAD17 RAP1B RARG RARRES1 RBM24 RBMY1B RBMY1F RCC1L REM1 REPS2 RESP18 RNF175 ROBO1 ROBO3 RP1 RPS10 RRAGC RRAS2 RRP15 RTL4 S100A13 S100P SAMSN1 SBF2 SCD5 SCGB3A1 SCRN2 SDC1 SEC23B SELENOW SEMA3B SEPTIN11 SEPTIN6 SERF1B SERINC2 SERPINB6 SGO1 SGPL1 SH2B1 SH2D3C SH3GL1 SH3GLB1 SHISA5 SKIL SLC10A6 SLC22A2 SLC22A7 SLC2A13 SLC2A14 SLC34A2 SLC35F1 SLC38A3 SLC41A3 SLC50A1 SLC5A10 SLC67A2 SLCO1C1 SLCO2B1 SMAP2 SMC3 SMIM10 SMIM22 SNX33 SOX18 SPAM1 SPANXB1 SPATA13 SPCS3 SPDYE4 SPMIP7 SRD5A1 SRD5A2 SRGAP1 SSH2 ST3GAL4 STARD6 STEAP2 STEEP1 STIP1 STK24 STX18 SYNPO2 SYNPR SYTL2 TAS2R20 TAS2R60 TBC1D21 TBCK TBX2 TCEAL1 TCTA TDRD5 TDRP TEAD2 TERB2 THG1L TIMMDC1 TIPE1 TJAP1 TLE3 TMEM150C TMEM160 TMEM184B TMEM190 TMEM41A TMEM51 TNN TOR1B TRAF3IP2 TRIM15 TRIM46 TRIM58 TRIM59 TRIQK TRPA1 TRPC5OS TSKU TSPAN10 TSPAN6 TSPO2 TTC34 TYW2 UBA1 UBE2G1 UGT2A1 UNC13D UNC5CL USH1C USP1 USP44 VAMP3 VAV3 VPS29 VSIG10 VWA2 WDR83 WRN WTIP XAGE1B XIAP YBX2 YTHDF2 YY1AP1 ZBTB12 ZDHHC22 ZDHHC23 ZDHHC5 ZFHX3 ZFP62 ZFX ZNF134 ZNF175 ZNF213 ZNF440 ZNF521 ZNF585A ZNF621 ZNF792 ZNF808 ZNF830 ZNF852 ZSCAN2 ZSCAN26 ZSCAN30 ZSCAN4
Column: jci-135-191040-s033.xlsx-s1-Gene_Name

Genes (669): A1CF AACS AAR2 ABHD17B ACKR3 ACOX2 ACTR3C ADCY5 ADCYAP1 ADGRA1 ADGRF1 ADIPOR1 AFG2A AGAP3 AGL AIFM3 AK2 AK9 AKAP8 AKT1S1 AMFR AMY1B ANAPC11 ANKH ANKMY2 ANKS1A ANKS1B ANXA3 ANXA8 AP4B1 ARF3 ARF6 ARHGAP32 ARHGEF19 ARL14EPL ARMC1 ARPP21 ARSF ART4 ASMT ASMTL ASTN2 ATF3 ATL1 ATOX1 ATP5F1C ATP5MK BAG3 BAHD1 BBIP1 BBLN BBS2 BBS5 BCAP31 BCL2L13 BDH1 BHMT2 BMS1 BOLA2 BOLL BORCS5 BORCS6 BPIFA1 BPIFB4 BRD3 BRD9 BRI3BP BSCL2 C19orf67 C1QL4 C4BPA C4orf33 C6 CA10 CABP5 CACNB4 CADM3 CALY CAMKK1 CAMP CAPN1 CAPN3 CATSPERQ CAVIN4 CBY2 CCDC170 CCNG2 CCR2 CD177 CD22 CD300LF CD59 CD70 CDAN1 CDC14A CDC45 CDCA3 CDK2AP2 CDT1 CEBPZ CELA3A CENPL CEP104 CEP19 CEP70 CERCAM CERK CHP2 CHRNG CHTF8 CLASP2 CLCN5 CLEC12B CLEC18A CLIC5 CLN3 CLTCL1 CMKLR2 CMSS1 CMTM7 CNIH3 COA1 COL4A1 COLEC11 COPG2 CPEB1 CPNE3 CPT1B CR1 CRABP2 CRB2 CRELD2 CRYM CSAD CSF1R CSMD2 CSMD3 CSPG5 CST1 CTNNA2 CUL2 CUL9 CXCL1 CXCR1 CXCR3 CYB561D1 CYP2B6 CYP4F12 CYP51A1 DBNDD2 DCAF11 DCAF16 DCAF7 DCN DCTN4 DDI2 DDX19B DDX5 DDX6 DEFB110 DENND2B DEPP1 DEUP1 DGKH DHX35 DIABLO DIPK1A DLK1 DNAH2 DNAJC19 DOK3 DPH1 DPYD DRAM2 DTD1 DUS1L DUSP15 DUSP23 EARS2 EIF3D EIF4E1B EIF4ENIF1 EIF4G1 EIF4G2 ELF2 EML1 EN1 ENTHD1 EPB41L1 EPHA10 EPHA7 EPN3 ERAP1 ERICH2 ERMP1 ETNK2 EXOSC7 EXPH5 F2RL2 FAAP20 FAIM FAM107B FAM110D FAM120AOS FAM131A FAM162B FAM174B FAXDC2 FBLIM1 FBN3 FBXL5 FBXO2 FBXO30 FBXW4 FCER2 FDXACB1 FGF3 FGFR2 FHL1 FOLR1 FOXP1 FOXS1 FUBP1 FXYD2 FZD3 G3BP1 GABBR2 GABRQ GADD45G GADL1 GAGE2A GALK2 GART GATA4 GDF9 GFI1 GGT1 GJB3 GLT1D1 GNPTAB GOT2 GPAM GPATCH2L GPHRB GPR12 GPR153 GPR20 GPSM1 GRK2 GRK7 GRN GRWD1 GTF3A GYPB H2AC13 HACD3 HASPIN HAUS1 HCFC1 HCLS1 HCRT HDAC2 HEATR3 HEMK2 HEXB HGS HHLA2 HIVEP2 HLX HMCES HNRNPK HOXB8 HPDL HRH1 HSD11B1L HSD17B13 HSPD1 HSPE1 HTR3B HUS1 IFIH1 IFIT3 IHH IKZF1 IL13RA2 IL24 IL37 IMPACT ING2 IPO4 IRF2 ISLR2 ITIH1 ITPRIPL1 KATNAL2 KAZN KCNAB2 KCNE1 KCTD14 KCTD16 KIAA1586 KLHDC3 KLHDC7A KLK14 KNL1 KRI1 KRT17 LANCL1 LARP4 LARP7 LATS2 LBR LDLRAD3 LEKR1 LENG9 LGALS13 LGALS16 LGALS4 LHX2 LILRB2 LRCOL1 LRRC14 LRRC27 LRRC30 LRRC38 LSG1 LSMEM2 LTC4S LY96 LYPD3 LYSMD2 LYZ LZTS1 MACROH2A1 MADD MAP3K11 MAPK9 MAT1A MED11 MEIS2 MID2 MINPP1 MIX23 MMADHC MMP1 MMP10 MMP13 MPP2 MPV17L MPV17L2 MRFAP1 MRGBP MRM1 MROH2B MROH5 MSH4 MT1G MT1M MTCL2 MTMR6 MXRA8 MYL12B MYO19 NBPF15 NDUFA1 NDUFB11 NDUFB2 NEDD9 NEFH NFKB2 NIPAL1 NKAIN2 NMNAT2 NNT NOD1 NOL7 NPTX2 NR1H4 NR2E1 NT5C1B NYX OAS2 OBP2A ODAD2 OLFML3 ONECUT2 OR10Q1 OR10S1 OR4P4 OR51F1 OR5I1 OR6N2 OR8B8 OR9G4 ORC3 OTOA OTOG OTUD1 P2RX1 P4HA2 PABIR2 PAFAH2 PARP15 PAXX PBX3 PCBD2 PCDHGB7 PCYT1A PCYT1B PDE1C PEBP1 PFKFB3 PHACTR4 PHC1 PHC3 PHF11 PHF5A PI4KA PIGR PIP4P1 PIRT PIWIL3 PLAGL1 PLCH1 PLGLB1 PLP1 PLSCR4 PLTP PODXL2 POGLUT3 POLI POLR2D POLR2J3 POLR3H POLRMT PON2 PPIAL4D PPP1R12B PPP2R2A PPP2R5C PPP4C PRAF2 PRAMEF4 PRAMEF8 PREPL PRH2 PRKCQ PRKCZ PRPSAP2 PSENEN PSMA5 PSMD12 PSMD5 PSMG2 PTGES3L-AARSD1 PTGIS PTH2R PTN PTPA PTPN20 PTPN5 PTPRS PUS7L PUSL1 PYDC1 PYGB PYHIN1 PZP RAB28 RAB2B RAB34 RAB37 RAB3C RAB3IP RARG RARRES1 RASSF1 RASSF6 RBM17 RBM46 RBMY1B RCC1L REM1 RESP18 RGS4 RHEB RIT1 RNASE1 RNASE6 RND1 RNF114 RNF139 RNF175 ROBO1 RP1 RPN2 RPS21 RRAS2 RRP15 RSPH10B SAMSN1 SCD5 SCGB3A1 SCRN2 SDC1 SEC23B SELENOW SEMA3B SEMA4D SEPTIN11 SEPTIN5 SEPTIN6 SERINC2 SERPINB6 SERPINF1 SH2B1 SH2D3C SH3GL1 SH3GLB1 SHISA5 SKIL SLC11A2 SLC12A8 SLC22A2 SLC22A7 SLC2A13 SLC2A14 SLC34A2 SLC35F1 SLC38A3 SLC39A1 SLC39A5 SLC50A1 SLC5A10 SLC67A2 SLC7A5 SLCO1C1 SLCO2B1 SMAP2 SMC3 SMIM12 SMIM22 SMIM7 SNRPE SNX11 SNX12 SNX33 SOSTDC1 SOX1 SOX18 SPANXB1 SPATA13 SPATA22 SPATA33 SPCS3 SPDYE4 SPMIP7 SPPL2B SRD5A2 SRGAP1 SS18L1 SSH2 SSTR2 ST3GAL4 ST6GALNAC6 STAMBP STEAP2 STEEP1 STK24 STX17 STX18 SVOPL SYCE1 SYNPO2 SYNPR SYT7 SYTL2 TAS2R20 TAS2R60 TBC1D21 TBX2 TCEA2 TCEAL1 TCF12 TDRD5 TDRP TEAD2 TEK TERB2 TGFBR3 THG1L THOC5 TJAP1 TLE3 TMEM184B TMEM190 TMEM41A TMEM51 TMIE TNIP2 TNN TOR1B TRIM46 TRIM59 TRMT9B TRPC5OS TSKU TSPAN11 TSPAN7 TSPO2 TSR3 TTC34 TUBB4B TUSC3 TYW2 UBE2G1 UGT2A1 UNC5CL USH1C USP1 VAMP4 VAV3 VSIG10 VWA2 WASF2 WBP2NL WRN WTIP XAGE1B XYLT2 YBX2 YIPF1 YRDC YY1AP1 ZACN ZC3H10 ZC3H8 ZDHHC22 ZDHHC23 ZDHHC5 ZFHX3 ZFP14 ZFP62 ZFP90 ZNF134 ZNF160 ZNF175 ZNF189 ZNF213 ZNF236 ZNF280C ZNF281 ZNF418 ZNF484 ZNF521 ZNF534 ZNF574 ZNF585A ZNF589 ZNF621 ZNF768 ZNF792 ZNF804B ZNF830 ZNF852 ZSCAN2 ZSCAN26 ZSCAN30 ZSCAN4
Column: jci-135-191040-s033.xlsx-s2-Gene_Name

Genes (1525): A4GNT AADAT AAK1 ABAT ABCC8 ABHD17B ABL2 ABTB1 ACCS ACE2 ACKR1 ACOT2 ACP5 ACSM4 ACTL8 ACTR10 ACVRL1 ADA2 ADAD2 ADAM19 ADAMTS13 ADCY5 ADGRF3 ADO ADORA2A ADPRH ADRA1D AFF1 AGFG2 AGT AHCY AICDA AIMP1 AK2 AK8 AKAP1 AKAP12 AKAP8 AKAP8L AKIP1 AMPD3 ANAPC15 ANK3 ANKDD1A ANKFN1 ANKRD13C ANKRD23 ANKRD30B ANKRD34A ANKRD6 ANO6 ANXA11 ANXA4 ANXA8 AP1M2 AP2A2 AP4B1 APBB1 APLF APOBEC3D APOL3 APOL4 APOLD1 AREG ARF3 ARFIP2 ARHGAP17 ARHGAP19 ARHGAP36 ARHGAP6 ARHGDIG ARHGEF19 ARHGEF25 ARHGEF33 ARL14EPL ARMC9 ARMCX5-GPRASP2 ARPC4 ARSD ART5 ARV1 AS3MT ASB10 ASMT ASMTL ASPA ASPH ASPRV1 ASTN2 ATF7IP2 ATL2 ATN1 ATOX1 ATP2C2 ATP4A ATP5MK ATP6V0D1 AXIN1 B3GALNT1 B3GLCT B4GALT7 BAG2 BAMBI BANP BBIP1 BBS1 BBS7 BCAP31 BCAR1 BCDIN3D BCL2 BCL2L14 BCL7A BECN1 BEND4 BFSP1 BHMT2 BID BIN1 BIRC6 BMF BMS1 BNIP3 BORCS7 BRCA1 BRD2 BRD7 BRD9 BRF1 BRSK2 BSG BTBD9 BTG3 BTG4 C10orf95 C11orf52 C12orf75 C18orf54 C19orf67 C1QTNF1 C1orf141 C1orf159 C1orf185 C21orf58 C2CD4D C2orf68 C3 C4BPB C4orf33 C6 C7orf33 C9orf153 CA13 CACNA1B CACNB3 CADM3 CALD1 CALHM1 CALHM5 CALML6 CAMK1 CAMKK1 CAMP CAPN3 CAST CATSPER2 CATSPERQ CAV1 CAV3 CBLL2 CBR1 CBX1 CBX5 CCDC141 CCDC180 CCDC191 CCDC24 CCDC27 CCDC38 CCDC40 CCDC61 CCDC68 CCDC77 CCDC89 CCN5 CCNG1 CCNG2 CCNJ CCNQ CCNY CCT3 CCT7 CCT8 CCT8L2 CD177 CD200 CD274 CD28 CD2AP CD37 CD5 CD59 CD63 CDC25C CDC42BPB CDC45 CDH26 CDK1 CDK14 CDK5RAP2 CDK8 CDKL1 CDKN1A CDKN3 CDY1 CEBPG CELA3A CELF4 CELSR3 CEMP1 CENPL CENPU CEP19 CEP72 CERCAM CERS5 CETP CFAP144 CFAP65 CFAP91 CFLAR CGB8 CHADL CHAT CHKA CHMP2B CHST13 CIB3 CIBAR2 CLCF1 CLEC18A CLEC4C CLIC1 CLIC5 CLK4 CLN3 CLRN2 CLTRN CNIH1 CNPPD1 CNTROB COL11A1 COL26A1 COL4A3 COLEC11 COLEC12 COPS3 COQ8B CORIN CORO1B COX5A CPEB1 CPNE3 CPS1 CPT1A CPT1B CPVL CPZ CRABP2 CRB2 CREB3L2 CRLS1 CRMP1 CRNKL1 CRY1 CRYGA CSAD CSDC2 CSF1R CSMD2 CSNK1G1 CSNK1G3 CSPG5 CST6 CST9L CSTL1 CT47A1 CT55 CTH CTLA4 CTNNA2 CUL2 CUL4A CUL7 CUL9 CUX1 CWC27 CXCL1 CXCR4 CXCR5 CXXC5 CYB5R3 CYB5R5 CYP1A2 CYP27A1 CYP27C1 CYP2B6 CYP2C19 CYP4A11 CYS1 DAPK1 DAPK2 DBNDD2 DCAF16 DCAF5 DCLK3 DCTN4 DCUN1D2 DDN DEPDC1B DFFB DGKH DGLUCY DHRS1 DISP2 DIXDC1 DKKL1 DLD DLG1 DLGAP4 DLK1 DMD DMRTC2 DNAJA4 DNAJB14 DNAJC19 DNASE2B DPAGT1 DPEP3 DPPA2 DRAM2 DRC2 DRC7 DRD4 DSCC1 DUOX2 DUSP23 DUSP3 DYNLL2 E4F1 EARS2 ECE2 EDA2R EDARADD EEIG1 EFCAB11 EFNB1 EGLN2 EHBP1L1 EIF2S3 EIF4A1 EIF4E1B EIF4G1 EIF4G2 ELANE ELMO1 ELP2 EMC2 ENAH ENO3 ENTPD1 ENTPD8 ENY2 EPB41 EPCAM EPHA10 EPHA6 EPHA7 EPHX2 EPOR ERCC1 ERMN ERMP1 ESM1 ESR2 ESRRG ETFB ETV1 ETV7 EXOC3L1 EXOC6 EXOC6B EXOSC7 EXOSC9 EXPH5 EXTL1 EYA1 F13A1 F2R F8A1 FAAH2 FAAP20 FADS2 FAIM FAM107A FAM107B FAM110A FAM162B FAM193B FAM229A FAT2 FBLN5 FBN2 FBN3 FBXL13 FBXO30 FBXO45 FBXO47 FBXO9 FBXW12 FBXW4 FBXW8 FCER2 FCSK FDPS FER1L5 FES FEZF2 FGD3 FGD4 FGF7 FGF8 FGFR2 FHOD3 FIMP1 FKBP11 FLT3LG FMOD FNDC3A FOLH1 FOLR3 FOXD4L3 FOXJ3 FOXO4 FRG2C FRMD5 FRMD7 FRMPD2 FSD2 FSTL5 FUNDC1 FUT7 FXYD2 FXYD7 FYN GABBR2 GABPB2 GABRB3 GABRD GABRQ GADD45G GADD45GIP1 GAGE1 GAGE2A GALK2 GALP GANC GAR1 GARIN1A GASK1B GATA2 GATA4 GATB GBA1 GC GCG GCN1 GCNT7 GDA GDF10 GDF15 GEN1 GGA3 GGACT GGT1 GHR GHRHR GID4 GJB6 GLB1L GLIPR2 GLRX2 GLT1D1 GLYAT GM2A GMCL1 GMPPB GNG5 GOLGA3 GOLGA8B GOLPH3 GPM6A GPN3 GPR153 GPR161 GPR78 GPRASP3 GRB2 GRID2 GRM5 GRN GRWD1 GSTP1 GSTT2B GTF2A1 GTF2E2 GUCD1 GUCY1A1 GUK1 GYG1 GYPA GYPE H1-10 H3C10 H3C6 H4C6 HACD1 HACL2 HAND2 HAS3 HASPIN HAUS1 HCK HDAC4 HDAC5 HDGFL2 HEATR3 HEMGN HEMK2 HEXA HEYL HHEX HID1 HIF1A HINFP HIPK3 HLA-DOA HMCES HMGA1 HMGN1 HMGN2 HOGA1 HOMER2 HOMER3 HP1BP3 HPSE HRAS HRC HS1BP3 HSD11B1L HSFY1 HSPA4L HSPD1 HSPE1 HTATSF1 HTR1F HYOU1 ICE2 ICOSLG IFI16 IFI44L IFITM1 IFT172 IFT74 IGF1 IGF2BP2 IGFBP3 IGFBPL1 IGSF10 IGSF11 IKZF1 IL1RAPL2 IL20RA IL24 IL2RA IL32 IL38 IMMP1L IMPACT IMPDH1 INHBE INPP5K INTS6 IPO4 IQCJ-SCHIP1 IREB2 IRF8 IRX4 ISM2 ISYNA1 ITGAL ITPRID2 ITPRIPL1 JADE3 JARID2 JCAD JDP2 KALRN KANK1 KAT2A KCNA5 KCNB1 KCNC2 KCNIP2 KCNJ11 KCNJ14 KCNK7 KCNN2 KCNT1 KCNT2 KCTD14 KHNYN KIAA0040 KIF18B KIF5B KIFC3 KIR2DS4 KLC2 KLC4 KLHL10 KLHL5 KLHL6 KLK11 KLK13 KLKB1 KLRC3 KMT2D KNL1 KNTC1 KRTAP10-11 KRTAP19-1 KRTAP21-3 KRTAP4-12 KYAT3 L1CAM L3HYPDH LAMC3 LAMTOR1 LAMTOR5 LANCL1 LAS1L LAT LATS1 LATS2 LCE1C LCE2C LCE3C LDB1 LDB3 LENG1 LGALS16 LGALS9 LIMA1 LIN54 LIN7A LIN9 LINGO3 LMNA LNP1 LOXHD1 LPO LRATD1 LRCH2 LRCOL1 LRIG2 LRRC23 LRRC36 LRRC56 LRRC59 LRRC66 LRRD1 LRRN1 LSM14B LSMEM2 LSP1 LTA LTA4H LUC7L2 LURAP1 LY6E LY96 LYPD1 LYRM1 LYSMD3 LYST LYZ LZTS1 MAD2L2 MADD MAGEB10 MAGEB4 MAK MAMLD1 MANEAL MAOA MAP1B MAP3K9 MAPK8 MAPK9 MAPKAPK3 MAPRE2 MARCO MARVELD3 MAT1A MATK MBIP MBNL1 MCCC1 MCOLN3 MCTS1 MDFIC MDH2 MDK MEAK7 MECOM MEDAG MEST METAP1 METTL1 METTL2A MFAP1 MFAP5 MGAT3 MGAT5 MGAT5B MGLL MGST3 MIA2 MIEN1 MIF4GD MLF2 MMD2 MMP13 MMP26 MNS1 MPLKIP MPP2 MPZL1 MRGBP MRM1 MRM3 MRPL17 MRPL41 MRPS2 MRRF MRS2 MS4A13 MS4A6A MSC MT1B MT1E MTA1 MTCH2 MTCL2 MTERF2 MTHFD2 MTMR6 MUC5B MUCL1 MX1 MYADM MYBL2 MYCL MYH10 MYL5 MYL6 MYL9 MYLK MYORG NAA10 NADK NANOG NANOS1 NANS NBPF6 NCF2 NCKAP1L NCLN NCOA1 NCOA7 NCOR2 NCR2 NDC1 NDRG2 NDRG4 NDST1 NDUFA13 NDUFB11 NDUFS2 NEBL NECAB2 NEFH NEU2 NFE2 NFE2L2 NFIA NFKB2 NFKBIE NHLH2 NIPA1 NKAIN2 NKAP NKAPL NLRC4 NLRP11 NLRP14 NME9 NMRK1 NMT1 NMU NNT NOC3L NOD1 NOL3 NOL7 NOS1 NOX5 NPAS1 NPB NPBWR1 NPRL2 NPTN NPVF NR3C1 NRBP2 NREP NRM NRN1 NSD2 NSUN6 NTNG1 NTPCR NTS NUDT1 NUDT16L1 NUGGC NUP35 NXF2 NXNL1 NXPE2 NXPE3 NXPE4 NXPH1 NXPH2 NYX OAS2 OAT OCLN ODAD2 OLAH OLFML3 OLIG1 ONECUT2 OR10A6 OR10K1 OR10P1 OR11G2 OR2A25 OR2M3 OR2T34 OR4D11 OR4P4 OR51E2 OR52I2 OR52L1 OR6C75 OR7G2 OR8B4 OR8B8 OR8J1 OR9Q2 ORC6 OTUD5 OTX1 OXER1 P2RY6 PABPC1L2A PACRG PALLD PALM PAPOLA PARP8 PAX9 PBX2 PCDH8 PCDHA2 PCDHGB4 PCDHGB5 PCDHGB7 PCGF3 PCK1 PCK2 PCP2 PCSK5 PCYT1B PDCL PDE11A PDE4D PDE4DIP PDE5A PDGFD PDIA6 PDIK1L PDP1 PDSS1 PDZRN4 PEBP4 PELI1 PFDN6 PGAP2 PGBD4 PGLYRP4 PHC1 PHC3 PHETA2 PHKA2 PHLPP1 PIEZO1 PIK3R2 PIK3R5 PIP5K1B PIP5K1C PITPNM3 PKNOX1 PLA2G4D PLAGL1 PLCB3 PLCD1 PLD1 PLD2 PLEKHF2 PLEKHG7 PLET1 PLGLB1 PLN PLP1 PLRG1 PLSCR1 PLXDC2 PM20D2 PMP22 PNLIPRP2 PNLIPRP3 PNOC POF1B POFUT2 POGZ POLE POLR1H POLR3H POLR3K POLRMT POMC POMGNT1 PON2 POTEF POU4F3 PPDPF PPDPFL PPIAL4D PPID PPP1CB PPP1R12B PPP1R27 PPP1R3D PPP2R2B PPP2R5C PPP4C PPP4R3A PRDM4 PREPL PRKAA1 PRKAB1 PRKAR1B PRKAR2B PRKCD PRKCSH PRKCZ PRKD3 PRKG1 PRKG2 PROM1 PRORP PROS1 PRPSAP1 PRPSAP2 PRR12 PRR20D PRR23A PRRT1 PRSS16 PSG9 PSMA5 PSMA6 PSMA8 PSMC3 PSMD5 PSME3 PSMG3 PTCD1 PTCRA PTGER1 PTGIS PTK2B PTP4A2 PTPA PTPN18 PTPN20 PTPN22 PTPN5 PTPRJ PTPRZ1 PURG PUS7L PVRIG QPRT R3HDM4 RAB14 RAB1A RAB1B RAB25 RAB27B RAB2B RAB30 RAB34 RAB36 RAB37 RAB3IP RAB9B RABGAP1L RAD17 RAET1E RAPGEF5 RARS1 RASA1 RASA4B RBFA RBFOX1 RBM10 RBM23 RBM34 RCC1L RCHY1 RDH13 RDM1 REC8 RELN RGL2 RGMB RGS12 RGS5 RIGI RIMS2 RNASE1 RNASE2 RND3 RNF128 RNF135 RNF182 RNF187 RNF208 RNF41 RNPS1 ROBO1 ROBO4 ROR1 RPAIN RPAP1 RPL15 RPL17 RPL18A RPL27A RPL28 RPL36 RPRML RPS2 RPS6KA6 RRAGA RRAS2 RREB1 RRM2 RRP15 RSPH3 RTL3 RTN2 RTRAF RUNDC1 RUNX1T1 RXYLT1 S100A13 S100A4 S1PR1 S1PR3 SALL2 SAMD4A SBF2 SCD5 SCFD2 SCGN SCN9A SCO2 SDC1 SDC4 SDF4 SDK2 SEC14L1 SEC16B SECISBP2 SELENON SELP SENP1 SEPTIN10 SEPTIN6 SEPTIN9 SERINC2 SERPINE2 SERPINF2 SERPING1 SESN1 SET SF3B1 SFT2D2 SGCD SGCG SGO1 SGSH SH2B1 SH2D3A SH2D4A SH3GL1 SH3KBP1 SHBG SHC3 SHISA5 SHISA7 SHMT1 SHMT2 SHOC1 SHOX SHROOM1 SIAH1 SIRPA SKAP1 SKP2 SLA SLC13A1 SLC1A5 SLC1A6 SLC22A12 SLC22A15 SLC22A7 SLC23A1 SLC24A4 SLC25A11 SLC25A24 SLC25A25 SLC25A42 SLC25A5 SLC25A53 SLC26A1 SLC26A4 SLC2A3 SLC2A9 SLC32A1 SLC35A3 SLC35B1 SLC35E1 SLC36A3 SLC36A4 SLC38A7 SLC39A3 SLC41A3 SLC43A3 SLC50A1 SLC6A5 SLC7A7 SLC7A8 SLC8A1 SLC9C2 SLC9D1 SLCO2B1 SLITRK5 SMAD1 SMARCA5 SMC1B SMC2 SMC3 SMIM10 SMIM22 SMIM8 SMTNL1 SMYD3 SNAP23 SNRNP35 SNRPE SNX1 SNX14 SNX29 SNX33 SOCS2 SOD2 SORBS2 SORD SOSTDC1 SOX5 SP100 SP140 SPACA5B SPAM1 SPANXD SPANXN3 SPATA13 SPATA17 SPATA2 SPATA22 SPATA31D1 SPATA31E1 SPECC1L SPHK2 SPINT3 SPMIP2 SPON1 SPOPL SPRY1 SRD5A2 SRF SRGAP1 SRRM5 SSH1 SSH2 ST6GALNAC6 ST8SIA2 STAM2 STAMBPL1 STARD3NL STAT5A STEAP2 STEEP1 STIM1 STK24 STK25 STK3 STMN1 STPG1 STRA6 STX18 SULF1 SULT1A2 SUMO2 SURF4 SVIL SYBU SYDE1 SYNC SYNCRIP SYNPR SYPL1 SYPL2 SYT11 SYT12 SYTL2 TAF12 TAF1C TAFA1 TAFA3 TAGAP TAMALIN TAMM41 TANGO2 TAP2 TARBP2 TAS2R20 TAS2R39 TAS2R4 TAS2R40 TBC1D1 TBC1D14 TBCK TBK1 TBX2 TBX21 TBX22 TCEAL7 TCERG1 TCF12 TCF25 TCF4 TCOF1 TCTN1 TDRD1 TDRD10 TDRD5 TEAD2 TEDC1 TET1 TEX261 TFAP2A TFAP2B TFDP2 TFEC TGFB1I1 TGM4 THAP12 THBD THG1L THOC5 THOP1 THPO THRA THUMPD3 TIAL1 TIFA TIGD4 TIGIT TIMM17B TIMMDC1 TIMP2 TIPE1 TJAP1 TJP2 TLCD4 TLE2 TLE3 TLN1 TLR10 TLX2 TM2D1 TMBIM6 TMEM106C TMEM120B TMEM121 TMEM139 TMEM143 TMEM145 TMEM14A TMEM150C TMEM156 TMEM161A TMEM169 TMEM178A TMEM184A TMEM184B TMEM217 TMEM236 TMEM245 TMEM248 TMEM258 TMEM41B TMEM51 TMEM63B TMOD1 TMOD4 TMSB15A TMUB1 TMUB2 TNF TNFRSF10A TNFRSF19 TNIP1 TNMD TNNI2 TNS2 TOMM40 TOP3B TOPAZ1 TOX2 TP53INP1 TPD52 TPD52L2 TPH2 TPM2 TPM4 TPRN TRAF1 TRAF5 TRAK1 TRAPPC13 TREML1 TRIAP1 TRIM10 TRIM2 TRIM24 TRIM29 TRIM3 TRIM34 TRIM7 TRIP12 TRMT10A TRMT2B TRMT44 TRMT61A TRPV1 TRPV4 TSGA13 TSPAN14 TSPAN5 TSPAN6 TTC39C TTC7A TTLL7 TUBA3E TUBA8 TUT4 TXNRD3 TYMP TYW3 UBASH3B UBE2D3 UBE2G1 UBE2V1 UBE3C UBE3D UBXN2B UCP1 UGT1A1 UGT1A8 ULK1 UNC119 UNC5D UPK3A UQCRHL UQCRQ USB1 USH1C USP17L2 USP17L25 USP25 USP32 USP42 USP5 UTY VAMP3 VCAN VCX3B VEGFD VN1R2 VN1R5 VPS28 VPS29 VPS4B VPS72 VPS9D1 VWA3A WDR35 WDR55 WDR73 WFDC2 WNT7A WRN WTAP WWC3 WWTR1 XIRP2 YAF2 YBX2 YIPF2 YIPF6 YME1L1 YPEL1 YTHDF3 YY1AP1 ZBTB14 ZBTB33 ZBTB7C ZC2HC1A ZC3H10 ZC3H14 ZDHHC12 ZFHX3 ZFHX4 ZFP14 ZFP82 ZFYVE28 ZIC4 ZKSCAN4 ZNF213 ZNF219 ZNF281 ZNF30 ZNF343 ZNF366 ZNF385A ZNF385C ZNF408 ZNF423 ZNF428 ZNF480 ZNF497 ZNF513 ZNF517 ZNF518A ZNF519 ZNF552 ZNF558 ZNF564 ZNF585A ZNF587B ZNF622 ZNF623 ZNF646 ZNF649 ZNF662 ZNF747 ZNF776 ZNF792 ZNF850 ZNF852 ZNF880 ZNFX1 ZSCAN2 ZSCAN30 ZSWIM2 ZSWIM9 ZWINT ZXDC
Column: jci-135-191040-s033.xlsx-s3-Gene_Name

Paper: PMC12520695 (part 1 of 3)
